Paper: PMC12779682
Gene lists read by software from the paper's tables and supplementary files (Rummagene). Names were converted to human gene symbols, whatever the organism studied; row order is not kept.

Column: 125_2025_6582_MOESM1_ESM.pdf-0-Gene_name
Genes (8): ACTB, ADAM10, GCG, GUSB, IAPP, INS, ITM2B, RPS7
